Paper: PMC2925403
Source: Rummagene, which extracts columns of genes from supplementary tables. Genes are given as human symbols even where the study used another organism, and not in the table's order.

Column: v1.xml-Table_1-Channel
Genes (6): TRPV1, TRPV2, TRPV3, TRPV4, TRPV5, TRPV6

Column: v1.xml-Table_2-Channel
Genes (8): TRPM1, TRPM2, TRPM3, TRPM4, TRPM5, TRPM6, TRPM7, TRPM8
